Source: Rummagene, which extracts columns of genes from supplementary tables. Genes are given as human symbols even where the study used another organism, and not in the table's order.

Genes (27): ABCC1 ABCD2 ABCE1 ABHD5 ABI3 ACAP3 ACER2 ACSL1 ACSS2 ACVRL1 ADAMTS10 ADCY9 ADH7 ADORA2B ADRB2 AGBL5 AGFG2 AHRR AKAP9 AKIP1 AKNA ALPK1 AMPD3 ANGPTL4 ANKS1A AOX1 AP1B1
Column: mmc1.docx-0-Symbol

Genes (39): ARHGAP22 ARHGAP4 ARHGEF10L ARRB1 ARRB2 ARRDC3 ARRDC4 ASAP1 ASNS ASPH ASS1 ATAD2 ATAD2B ATG9A ATP2B4 ATP6V0D2 ATP6V1G1 ATP6V1H ATP7A ATRN ATXN2 AURKB BACH1 BCL3 BCL9L BCOR BHLHE41 BMAL1 BOP1 BPGM BRMS1L BTG2 BTG3 BYSL CLBA1 DGLUCY MCEMP1 SUCO THEMIS2
Column: mmc1.docx-1-ARHGAP19

Genes (41): C2CD2L C3orf70 C5AR1 CA13 CACNB1 CALHM2 CAMK2G CAMKK2 CBR3 CBX4 CBX8 CCDC125 CCDC134 CCR2 CCR5 CD109 CD200R1 CD274 CD300LF CD48 CDC14B CDC42EP3 CDK1 CDYL2 CEP350 CEP78 CERS6 CHD4 CHD7 CHD9 CHEK2 CHST3 CHUK CLEC5A INIP MTURN NOCT SGF29 TMEM267 TMEM268 TRAPPC14
Column: mmc1.docx-2-C20orf111

Genes (40): CLMP CLN5 CLN8 CMKLR1 CNDP2 CNNM2 CNR2 CNRIP1 COMP COQ5 CORO1A CPEB4 CSE1L CSK CSPP1 CTNS CTSK CTTNBP2NL CX3CR1 CXCL10 CXCL14 CXCL3 CYB5A CYP4V2 CYSLTR1 CYTH4 CYTIP DAB2 DCAF15 DCAKD DCBLD2 DCK DCUN1D4 DDX21 DDX28 DDX31 DEK DENND4A DGAT2 RIGI
Column: mmc1.docx-3-CLEC6A

Genes (43): AGO2 DIO2 DIP2B DNA2 DNAJB4 DNAJB9 DOCK8 DOT1L DTNBP1 DUS2 DUSP16 DUSP4 DUSP7 DYNC1LI1 EDNRB EGLN1 EGLN3 EGR2 EHD4 ELF2 ELL2 ELMO2 EML4 ENC1 ENDOV ENGASE ENPP1 ENTPD6 EPB41L1 EPS8 ERC1 ESD ETV6 EXOC6 EXOSC1 EXT1 EXTL3 EYA1 EZR F10 F11R FABP4 FADS2
Column: mmc1.docx-4-DGKA

Genes (38): EEIG2 FAM13A FAM168A FAM53B FAM78A FBLIM1 FBXL3 FBXL5 FBXO30 FBXO42 FCGR1A FCRL1 FER FGD2 FGF2 FGR FHIP2B FHL3 FHOD1 FLRT2 FMNL1 FMNL2 FMNL3 FNIP2 FOS FOXK2 FOXN3 FOXP4 FPGT FRMD4A FRMD4B GADD45A GASK1B LRRC75A MTFR2 PABIR2 SIRAL1 TENT5A
Column: mmc1.docx-5-FAM100B

Genes (34): CASTOR2 GALNT6 GAS2L3 GAS6 GBA2 GBE1 GBF1 GBP7 GCLC GCLM GGA2 GNL3 GPCPD1 GPR132 GPR137B GPR155 GPR160 GPR31 GPR65 GPR84 GPR85 GSR GSS GSTA3 GTF2A1 GTF2H2 HAL HAUS8 HAVCR2 HBP1 HDAC7 HEATR1 HELB TAMALIN
Column: mmc1.docx-6-GALNT11

Genes (39): ACOD1 HK3 HMBS HMGB2 HMGCR HMGN2 HMOX1 HSP90AA1 HTR2A HTR2B HVCN1 HYAL1 ICA1 ICAM1 ICOSLG ID3 IKBKE IKBKG IL10RA IL1B IL21R IMPACT IRAK1BP1 IRAK3 IRF2 IRS2 ITGA5 ITGAL ITGB3 ITPKB ITSN1 JAG2 JARID2 JUND KAT2A KBTBD2 KCNAB1 KCNE3 KCNJ10
Column: mmc1.docx-7-HIST1H2BJ_HIST1H2BK

Genes (42): ARFGEF3 CARMIL1 CIPC GSE1 JCAD KIAA0513 KIF24 KLHDC10 KLHL21 KLHL7 KLHL9 KPNA2 KRIT1 LAT2 LAYN LDLR LFNG LIFR LIPE LMLN LMNA LPAR5 LRCH4 LRP8 LRRC49 LRRK1 LXN LY9 MADD MAF MAGI3 MAMDC2 MAP3K12 MAP3K4 MAP3K5 MAPK1IP1L MARCHF1 MARVELD1 MAST3 NHSL3 PALD1 SHTN1
Column: mmc1.docx-8-KIAA0020

Genes (41): MCOLN2 MEF2C MET MEX3B MGAT4A MICAL1 MIF MLLT3 MLST8 MMP10 MMP12 MMP13 MMP27 MMP8 MOB3B MOSPD1 MRAS MREG MRGPRE MRS2 MRTFA MS4A14 MSMO1 MTERF3 MTMR10 MTMR11 MTRR MTUS1 MYCBP MYLIP MYO5A N4BP3 NAA38 NAGLU NAMPT NANOS1 NASP NAV2 NBEAL2 NCBP1 NCK2
Column: mmc1.docx-9-MCM2

Genes (43): BEX3 NABP1 NCOA1 NCOA2 NCOA5 NCOR2 NDRG1 NEURL3 NFATC1 NFATC2 NFKBIA NFKBIE NFKBIZ NIPAL3 NLN NLRC4 NLRP3 NOTCH4 NQO1 NR4A1 NR4A2 NSMCE4A NTPCR NUAK1 NUP42 NUP93 OAS2 ODC1 OLFM1 OLR1 OPHN1 OPTN ORAI1 ORAI2 OSBPL1A OSBPL7 OTUD3 P2RX7 P2RY6 PAFAH2 PAK1 PANK1 PANX1
Column: mmc1.docx-10-NCKIPSD

Genes (40): JADE2 JADE3 PARP8 PATL2 PATZ1 PCCB PCGF6 PDCD11 PDE3B PDE4B PDE7A PDGFB PDP1 PFDN1 PGS1 PHF12 PHLDB1 PIAS3 PIK3C2A PIK3CD PIK3R6 PIM3 PINX1 PITPNC1 PLA2G4A PLAU PLEKHG2 PLEKHG3 PLIN3 PLPP3 PLXNA1 PMEPA1 PNKP POLB POLE2 POU2F2 POU6F1 PPFIBP1 PPFIBP2 PPP1R13B
Column: mmc1.docx-11-PAQR3

Genes (81): HELZ2 PPP1R21 PRDX1 PRKAR2A PRKAR2B PRKDC PRMT6 PRR13 PRUNE1 PSMA3 PTGER4 PTGR1 PTGS1 PTP4A1 PTPN1 PTPN6 PXN PYCARD RAB11FIP1 RAB27A RAB3GAP2 RAD54L2 RAE1 RAF1 RAI1 RANBP6 RAPGEF3 RARG RASD2 RASGEF1A RASGRP4 RBFA RBL1 RBM10 RCAN1 RCSD1 RELL1 RELT RFC2 RGL1 RGL3 RGS14 RGS9BP RHOBTB1 RHOD RILPL1 RIN3 RIPK2 RMND5B RNF115 RNF145 RNF213 RNF217 RNH1 RNPEP RORA RPP38 RPS6KC1 RRAGC RRAGD RREB1 RRP1B RTL5 RTP4 RTTN RUNX3 SAMD8 SAMSN1 SASH3 SASS6 SCARB1 SDC4 SEMA4C SERPINB12 SERPINB6 SESN1 SETD6 SFMBT2 SGMS1 SH3BP4 SH3TC1
Column: mmc1.docx-12-PPP1R15A

Genes (35): SHKBP1 SIK1 SIPA1 SIPA1L1 SIPA1L2 SIRT7 SLA SLC16A1 SLC16A14 SLC16A6 SLC16A9 SLC19A2 SLC22A4 SLC25A35 SLC25A37 SLC2A1 SLC36A2 SLC40A1 SLC41A1 SLC46A3 SLC7A1 SLC7A11 SLC7A5 SLC7A6 SLCO2B1 SLFN13 SMOX SNX11 SNX19 SNX29 SOCS6 SP2 SPATC1 SPG21 SPRY3
Column: mmc1.docx-13-SHISA4

Genes (40): DENND2B FYRD1 NELFCD SRXN1 SSBP2 SSBP3 SSH2 ST3GAL5 STAT2 STAT3 STAT5B STK17B STMN1 STOML2 STX11 SUN2 SVIL SYNE3 TAGAP TALDO1 TAPT1 TBC1D15 TBC1D2 TBC1D23 TBC1D8 TBCA TBL2 TCF12 TCF7L2 TCP11L2 TECPR1 TESK1 TESK2 TFEC TGFB3 TGFBI TGFBRAP1 TIA1 TIAM1 TIFAB
Column: mmc1.docx-14-SQLE

Genes (41): STING1 TLE1 TLR2 TM4SF19 TMC8 TMCO4 TMEM171 TMEM202 TMEM229B TMEM37 TMEM38B TMEM41B TMEM71 TMEM97 TNFAIP8 TNIP3 TNS1 TOP1 TOP3A TOR4A TOX2 TP53INP1 TP53INP2 TREM1 TRIB1 TRIM13 TRIM16 TRIM6 TRIM65 TRMT61A TRPV4 TTC19 TTC39B TTPAL TTYH2 TUFT1 TXNRD1 UBASH3B UBL3 UBN2 UCK1
Column: mmc1.docx-15-TLCD1

Genes (43): DPH7 METTL27 NSD2 UFSP1 ULK3 UNC5B USP22 USP39 USP46 UST UVRAG VASH1 VAV2 VDR VPS37B VWF WDR59 WDR81 XAF1 XPO1 XYLT2 ZBED3 ZBTB21 ZBTB35 ZBTB4 ZC3H12C ZCCHC24 ZDHHC18 ZDHHC23 ZFAND5 ZFP69 ZFPM1 ZFYVE16 ZKSCAN8 ZMYND15 ZNF217 ZNF263 ZNF395 ZNF414 ZNF598 ZNF845 ZSWIM1 ZWINT
Column: mmc1.docx-16-UEVLD

Paper: PMC4459730
